Source: Rummagene, which extracts columns of genes from supplementary tables. Genes are given as human symbols even where the study used another organism, and not in the table's order.

Genes (262): ABCB7 ABCB9 ABCC1 ABCC11 ABCC2 ABCG1 ABHD2 ACLY ACMSD ACOT11 ACOX1 ACSM5 ACVR1 ACVRL1 ADAM10 ADAM8 ADAM9 ADAT2 ADCY5 ADGRB1 ADIPOQ ADRB1 AFAP1L2 AGAP3 AGBL2 AGT AHSA1 AIF1L AIFM2 AK4 AK5 ALDH8A1 ALX4 AMHR2 ANGPT2 ANGPT4 ANXA4 APH1B APIP APOA5 APOBEC1 APP AQP2 AQP5 ARF4 ARFGAP3 ARHGAP10 ARHGEF25 ARID3A ARID4A ARL1 ARNT ARPC2 ART4 ASIC5 ASXL3 ATF1 ATF4 ATG2B ATM ATOH8 ATP11B ATP1A3 ATP1B1 ATP2A1 ATP2B3 ATP2C2 ATP6V1A ATP7B AVP AVPR1B BACH2 BASP1 BATF BBS1 BCAS3 BGN BICDL2 BIN1 BIRC6 BMAL1 BMP2 BMP4 BMPR1A BPTF BRSK2 BSPRY BTBD1 CAB39L CACNA1I CACNA1S CACNG1 CACNG3 CACUL1 CAMK2N1 CAMSAP3 CAMTA2 CAPN8 CARF CBL CCNY CCR8 CD14 CDC42SE1 CDH10 CDYL CDYL2 CENPE CERS4 CHD5 CHDH CHMP3 CHRNE CLCN3 CLCN5 CLEC12B CLEC1A CLVS1 CMKLR2 CNGA3 CNN1 COL13A1 COL4A2 CPD CPEB3 CPM CPN1 CRKL CSF1R CSK CTDSP2 CTNNA1 CTNNA3 CTNNB1 CXCL12 CYP1A1 DCST1 DDX1 DDX21 DIS3L2 DLG1 DMAP1 DMBX1 DNAJC10 DOCK4 DRD5 DUSP2 DUSP29 DUSP4 EDNRB EFCAB7 EFS EGF EGLN3 EIF2AK2 EIF3K ENG ENTHD1 EPAS1 EPHA1 EPHA4 ERBB2 ESM1 EXOSC10 EYA1 FOS FOXP1 GABRD GABRE GCM1 GH1 GLRX GPC1 GRAMD1B GRB2 GRIK4 GSDMB GTF2B H1-8 IGF2R IKBKG IKZF3 ITGA1 ITGB1 JAK3 KCNA1 KCNA4 KCNC1 KCNE5 KCNJ2 KDM5A LMAN1L LOXL2 LRPPRC MAP2K2 MAPK3 MCM4 ME1 MSX1 MTF2 MYBBP1A MYO10 MYO19 NAA60 NAPEPLD NCOA2 NEIL1 NFASC NPSR1 NR4A2 NRG1 ODC1 OTUD3 OTUD6A OTUD6B PARN PDE7B PDE8B PEPD PIK3R1 PITPNM1 PKD2 PKN2 PLCD3 POLN POMK PPID PTPN3 RAB27A RELA RS1 RUBCNL SCFD1 SCN5A SFXN5 SIRT7 SLAMF1 SLC10A1 SLC11A1 SLC13A1 SLC13A3 SLC16A9 SLC1A6 SLC25A14 SLC25A15 SLC28A1 SLC36A4 SLC39A10 SLC39A4 SLC45A3 SLC46A1 SLC4A2 SLC4A8 SLC6A1 SLC6A15 SLC9A3 SNX4 TAC1 THBS1 TPCN2 WNT10A XPNPEP1
Column: 12864_2024_10508_MOESM4_ESM.xlsx-Sheet1-Unnamed_19

Genes (253): ABCB9 ABCC1 ABCC11 ABCC12 ABCC4 ABCG5 ABHD3 ACMSD ACO1 ACOT7 ACSL6 ACVR1 ADAM10 ADAM11 ADAM15 ADAM9 ADAMTS1 ADD2 ADH4 ADRA2A ADRB3 AGFG1 AGTPBP1 AHSG AIDA AIFM3 AK5 AK6 ALDH9A1 ALDOB ALKAL1 ANGPT4 ANKRD1 ANXA6 APAF1 APOB APOBEC2 APPBP2 AQP4 AQP6 ARAF ARF5 ARFGEF1 ARHGAP12 ARHGEF26 ARID5A ARL11 ARNT2 ARPC5 ASL ATAD2 ATF3 ATF5 ATP11C ATP12A ATP2A2 ATP2A3 ATP2B4 ATP4A ATR AXIN1 B3GALNT1 BACE1 BAMBI BATF BATF2 BBS1 BBS10 BCAS3 BCL3 BEST1 BHLHE40 BLOC1S6 BMAL2 BMP3 BMP4 BMP5 BMPR1B BNIP3 BOD1 BRIP1 BTRC CACNA1S CACNA2D1 CACNG2 CACNG4 CACYBP CAMK2N1 CAPN6 CAPN9 CASP3 CASZ1 CBLB CCAR1 CCNYL1 CDC42BPG CDH11 CDYL2 CEMIP CENPF CERS5 CHD1 CHD6 CHM CLCN4 CLCN6 CLEC2B CLTC CLVS2 CNGA1 CNGB1 CNN2 CNST COL25A1 COL4A3 COQ6 CPE CPEB4 CPN1 CPO CRHR1 CTDSPL CTNNA3 CTNNB1 CYP1A1 DAB2 DACT1 DCUN1D2 DDX11 DDX24 DNAJC18 DNMT1 DOCK4 DPP10 DTX1 DUSP1 DUSP22 DUSP5 E2F6 E4F1 EGFL6 EGFR EIF4H ELMO1 ENOPH1 ENPP1 EPGN EPHA2 EPHA5 EPN2 ERBB3 ESR1 ETNPPL EYA2 F11R GABRA1 GABRE GABRG1 GAS2L1 GATA4 GLI3 GPHA2 GRAMD1C GRIP1 GSDMD GTF2H3 GTF3C4 HCN1 IDE IRS1 ISG20 ISL1 ITGA11 ITGAV JAM3 JARID2 KCNA10 KCNA5 KCNC2 KCNG1 KCNQ1 KDM7A MACROH2A1 MAP3K7 MAPK8 MARK1 MCM10 MCM6 MGAT5 MUL1 MYC MYO1G MYOC NCOA3 NEIL2 NEK6 NPTN NPY1R NR4A3 OTUD4 OTUD6B OTUD7A PAICS PAK2 PCTP PDE10A PDE12 PDE8A PDE9A PITPNM2 PKD2L1 PLCG2 PNPO PPIB PTCH1 PTPN5 RAB27B RORA RPS3 RUFY4 RYR1 SACK1B SCFD2 SCN7A SESTD1 SLC10A2 SLC12A1 SLC13A2 SLC15A1 SLC1A7 SLC22A13 SLC25A19 SLC25A4 SLC26A2 SLC28A2 SLC38A1 SLC39A11 SLC39A5 SLC45A4 SLC4A9 SLC52A3 SLC6A11 SLC6A20 SLC9A4 SOCS5 SQSTM1 STX16 SUDS3 TAC4 TINAGL1 WDR45 WNT16 XPNPEP2
Column: 12864_2024_10508_MOESM4_ESM.xlsx-Sheet1-Unnamed_20

Genes (255): ABCC1 ABCC11 ABCC12 ABCC2 ABCC6 ABCG8 ABHD4 ACHE ACO1 ACO2 ACOT8 ACTB ACVR1C ADAM12 ADAM17 ADAMTS1 ADAMTS12 ADD2 ADI1 ADRA2A ADRA2C AFM AGFG2 AGR2 AICDA AIP AK6 AK7 AKR1A1 ALKAL1 ALKAL2 ALMS1 ANXA7 AOX1 AP1B1 APEX2 APH1B APOH AQP5 AQP7 AR ARF6 ARFGEF2 ARG1 ARHGAP15 ARHGEF28 ARID5B ARL13A ARX ATAD2B ATF4 ATF6 ATM ATP12A ATP13A1 ATP13A2 ATP2B1 ATP2C1 ATP6V0A1 AUH AURKB B3GALNT2 BANK1 BATF2 BBS1 BBS10 BCAS3 BCL11A BCL9 BEST3 BHLHE41 BIN1 BMAL1 BMP4 BMP6 BMPR2 BOD1L1 BRAP BTAF1 BTK CACNA2D1 CACNA2D2 CACNB2 CACNG3 CACNG5 CAPNS1 CASC3 CASP3 CAV3 CBR4 CCDC124 CCDC80 CCNA1 CD40LG CDC5L CDH12 CEP295 CERK CERS6 CHD1 CHD1L CHD7 CLCN5 CLCN7 CLEC3A CLSTN1 CNGA2 CNGB3 CNN3 COL1A1 COL4A4 COL5A1 CORO1C CPM CPO CPSF7 CPVL CRHR2 CRY1 CRY2 CTDSPL2 CTNNAL1 CTNNBIP1 CTTNBP2NL DAB2IP DACT2 DCUN1D3 DDX25 DDX3X DHRS4 DLG1 DNAJC2 DNMT3A DOK2 DTX3L DUSP10 DUSP23 DUSP6 E2F7 E4F1 ECHDC1 ELMO2 EMP2 ENPP2 EPHA3 EPHA6 EPHA7 ERAL1 ERBB4 EREG ERP44 ETS1 EYA3 FASN FER FHL1 FZD1 GABRA2 GABRA3 GABRG1 GABRG2 GAK GALR1 GMNN GRIP1 GRIP2 HAT1 HAX1 HCN2 HDAC10 HDAC3 HIP1 HIPK2 HNRNPU HSD17B1 IGF1R ISG20L2 ITGA2 ITGB1 KCNA2 KCNA6 KCNC3 KCNG3 KDM8 KLF4 LDLRAP1 LRRC4C LYN MAPK9 MBL2 MCM3 MCM8 MDM2 MFGE8 MGAT5B MYOD1 MYRIP NCK2 NCOA7 NEIL3 NPY2R NR1D1 NR5A1 NRCAM NTRK3 OGT OTUD5 OTUD7A OTULIN PCK1 PDE11A PDE1B PDE8B PLTP PNLDC1 PSMC5 PTPN11 RAB28 RACK1 RASA1 RECQL5 RYR2 SCN10A SCN8A SEC24A SESTD1 SH3PXD2A SLC10A4 SLC12A2 SLC13A3 SLC15A2 SLC23A1 SLC25A26 SLC25A5 SLC26A6 SLC28A3 SLC38A2 SLC39A12 SLC39A7 SLC4A11 SLC5A2 SLC5A6 SLC6A12 SLC6A5 SLC9A6 SMAD3 SRC STAP1 TAF1 TGFA TPP2 UCN2 WIPI1 WNT2 XPNPEP3
Column: 12864_2024_10508_MOESM4_ESM.xlsx-Sheet1-Unnamed_21

Genes (244): ABCC11 ABCC12 ABCC2 ABCC4 ABCC8 ABHD6 ACO2 ACOT9 ACP7 ACTN1 ACVR2A ADAM15 ADAM9 ADAMTS12 ADAMTS13 ADIPOQ ADO ADRB2 AGAP1 AGRP AIRE AK7 AK8 AKR1B1 ALKAL2 ALKBH1 ALX4 ANK1 ANO3 ANXA8 AP2A2 APOA1 APP AQP6 AQP8 ARFGEF3 ARG2 ARHGAP18 ARHGDIB ARHGEF3 ARL13B ARNT ARRDC4 ASCL1 ATF4 ATF5 ATOH1 ATP13A1 ATP13A3 ATP1A3 ATP2B2 ATP2C2 ATP6V0A2 ATR AVP AZIN1 B3GALT1 BCAM BCAS3 BCL11A BCL11B BCL2 BCL3 BCL9L BDKRB2 BEST4 BLOC1S6 BMAL2 BMP5 BMP7 BRAF BUD31 C2CD2L C3 CACHD1 CACNA2D2 CACNA2D3 CACNG4 CAMSAP3 CASP1 CASP10 CATSPER1 CAV1 CCDC170 CCDC62 CCNA1 CCNB1 CD44 CDH13 CDX4 CERS3 CETN2 CHAT CHD2 CHD5 CHD9 CIB4 CKS2 CLCN6 CLCNKA CLEC3B CLSTN2 CNGA3 COL1A2 COL4A5 COL5A3 CPN1 CPQ CPXM2 CRY2 CRYZ CSE1L CTNNB1 CTNND2 CX3CR1 DAB2IP DAPK1 DAPP1 DDX31 DHX36 DLAT DLD DLG4 DNAJC6 DNAJC7 DNMT3B DSCAM DTX4 DUSP11 DUSP7 E4F1 ECHDC1 ECHDC2 ENAH ENPEP ENPP3 EPHA4 EPHA7 ERBB2 ESM1 EYA4 EZH2 EZR FGF1 FGFR1 FKBP15 FKBP1B FZD2 GABRA3 GABRA4 GABRG2 GABRG3 GAD1 GALR2 GPR107 GRIK2 GTF2B HCN3 HDAC1 HGSNAT HIP1R HMGN1 HOMER2 IFIH1 INHBA INSIG1 ITGB1 ITGB3 JUN KCNA3 KCNAB1 KCNC4 KCNG4 KCTD2 KIFC1 MADCAM1 MCM4 MCM9 MECP2 MELK MGME1 MIER2 MME MRC1 MRE11 MYOG N4BP1 NLGN3 NPY5R NR5A2 NTNG1 NUAK1 OGG1 OTUD6A OTULIN PCK2 PDE1A PDE4A PDE9A PER2 PHLDA3 PPARGC1A PTPN3 RAB10 RAB29 RASGRP1 REXO2 RPRD1B RYR3 SCN11A SCN9A SEC24B SH2D3A SH3PXD2A SLC10A7 SLC12A4 SLC15A1 SLC15A4 SLC23A2 SLC26A1 SLC27A2 SLC29A1 SLC38A4 SLC39A14 SLC39A9 SLC4A9 SLC5A3 SLC6A13 SLC6A6 SLC9A7 SMAD4 STIP1 STRA6 SYK TAF9 TAL1 TANK TLN2 TRHDE UBE3D UCN2 VAV2 WIPI2 WNT2B
Column: 12864_2024_10508_MOESM4_ESM.xlsx-Sheet1-Unnamed_22

Genes (246): ABCC12 ABCC2 ABCC4 ABCC6 ABCC9 ACAA2 ACP6 ACP7 ACTN1 ACTN2 ACVR2B ADAM17 ADAMTS13 ADAMTS14 ADD1 ADPRM ADRA1A ADRB3 AGO2 AGT AIDA AK8 AKAP10 AKR1D1 ALKBH8 ALOX5AP ANGEL1 ANK3 ANO4 ANXA9 APC APOA4 APP AQP7 AQP9 ARHGAP1 ARHGAP19 ARHGEF10 ARHGEF33 ARL1 ARL14 ARNT2 ARRDC5 ARX ASAH1 ASH2L ATF2 ATF5 ATF6 ATOH8 ATP13A2 ATP13A3 ATP13A4 ATP2A2 ATP2B3 ATP4A ATP6V0A4 AURKB AXL AZU1 B3GALT5 BCL11B BCL2 BCL3 BCL6 BCOR BFAR BMP6 BMP8A BRD4 BSND BTBD9 C3 C5 CACNA2D3 CACNA2D4 CACNB2 CACNG5 CALCRL CALML4 CALN1 CASP10 CASP8 CATSPER3 CBLC CCDC141 CCDC181 CCDC186 CCDC62 CCNB1 CCNB2 CDH15 CEBPA CEMIP CERS4 CETN3 CHD5 CLCN7 CLEC4F CLIC4 CLOCK CLSTN3 CLVS1 CLYBL CNGB1 COL3A1 COL4A6 COLQ CPAP CPO CPXM2 CPZ CSDC2 CSF1R CTNND2 CXADR CXCR2 CXXC1 CYFIP1 DAB2IP DAPK2 DCLRE1A DDX3X DENND1A DHX9 DLD DNAJC8 DOT1L DUS2 DUSP22 DUSP29 DUSP3 DUSP8 DYNLL1 DZIP3 ECHDC2 ECHDC3 EGFR ELK3 EPHA5 EPHB1 ERBB3 ERI1 EVL F11R FGF12 FGF16 FGFR2 FKBP1A FMR1 FOS FZD3 GABRA4 GABRA6 GABRG3 GABRP GAD2 GALR3 GRIK3 GSK3B GTF2H1 HCN4 HDAC2 HESX1 HIP1 HMGN2 INSIG2 INSR IQGAP1 KAT2A KCNA4 KCNAB2 KCND1 KCNH1 KCTD6 KMT2E LDLRAD4 LGALS3 LRP11 LSM14A MCM6 MMP14 MRE11 MTMR3 MTOR MTPAP MYOD1 N4BP2 NEUROD1 NEXN NTSR1 OGFOD1 OSBPL10 OTUD6B PARK7 PARP1 PDE1B PDE1C PDE4C PEAK1 PGR PIRT PISD PLK3 PLXNB3 PPARGC1B PSMD14 PTPN5 RAB14 RAB2A RORA RPE65 RPRD2 SCN1A SEC24C SH2D3C SIRT3 SLC12A5 SLC13A2 SLC15A2 SLC16A12 SLC17A8 SLC23A3 SLC25A22 SLC26A3 SLC28A1 SLC29A2 SLC32A1 SLC38A5 SLC39A6 SLC5A9 SLC6A15 SLC9A9 SNX12 SSC5D STAT1 SYNGR3 TGFA TNFAIP3 TOE1 TPCN1 TSC1 USP2 WNT3 XPNPEP1 ZFYVE1
Column: 12864_2024_10508_MOESM4_ESM.xlsx-Sheet1-Unnamed_23

Genes (251): ABCC2 ABCC4 ABCC6 ABCC8 ABCD1 ACE ACP7 ACTN1 ACTN2 ACVR1 ACVRL1 ADAM19 ADAMTS14 ADAMTS15 ADD2 ADRA1B AEBP1 AGTR1 AHSA1 AICDA AIMP1 AKAP10 AKAP3 AKR7A2 ALB ALS2 ANKRD1 ANO6 ANPEP AOAH AP2A2 APOA1 APOA5 APTX AQP9 ARHGAP10 ARHGAP20 ARHGEF10L ARHGEF16 ARHGEF37 ARL11 ARL15 ASAH2 ASCL1 ASIC1 ATF1 ATF7 ATOH1 ATP13A5 ATP1B1 ATP2B4 ATP6V0A1 ATP6V0D2 ATP7A AVP B3GAT1 BACH1 BAZ1B BCKDHB BCL3 BCL6 BCORL1 BHLHE40 BICD1 BMAL1 BMP4 BMP7 BMP8B BRSK2 CA10 CACHD1 CACNA1G CACNA2D4 CACNB1 CALD1 CALHM3 CAMK2N1 CARS2 CASP14 CAT CATSPER1 CBL CCDC50 CCDC66 CCDC88A CCDC88C CCIN CCNB2 CCNB3 CD34 CDC42EP2 CDH17 CEBPB CERS5 CFAP157 CHD6 CITED1 CLCNKA CLEC3B CLEC4G CLIC5 CLVS2 CMKLR1 CNGA2 CNGB3 COL5A1 COMMD1 COMP COPE CPQ CPZ CSTF2 CTNNB1 CTSA CXCR3 CYFIP2 DACT1 DBF4 DCLRE1B DCTPP1 DDX42 DGKQ DMC1 DNAJB2 DPH5 DUS4L DUSP1 DUSP14 DUSP3 DUSP4 DUSP9 ECHDC3 ECHS1 ECM1 EEF1AKMT3 EEF2K EIF2AK3 EN1 EPHA6 EPHB2 ERI3 EXOC1 FANCL FAP FAR1 FGF13 FGF18 FGFBP1 FGFR3 FKBP1B FUT8 FYN FZD7 GABRA6 GABRB1 GABRP GABRQ GADL1 GATA2 GCN1 GHR GRIK4 GSKIP HDAC3 HIF1A HIP1R HMGN3 IRS1 JUP KAT2B KAT6A KCNA5 KCNB1 KCND2 KCNH2 KCNJ1 KCNK1 KCTD9 KLHL13 L3MBTL2 LEPR LRRC15 MAGI2 MAPK3 MBNL1 MCM8 MTMR4 NAV2 NBR1 NEUROD2 NFASC NIPBL NLK NPC1 NPEPL1 NTSR2 OGFOD2 OSBPL5 OTUD7A PAN3 PDE2A PDE4A PDE4D PDE6B PKDCC PLA2G4E POLI POU4F2 PPARA PPCDC PRKCB RAB27A RAB31 RASA1 RNPEP ROBO1 RRN3 RUNX3 SCARB2 SCN2B SEC24D SHB SIRT6 SLC12A6 SLC13A3 SLC15A3 SLC16A7 SLC18A1 SLC26A11 SLC26A6 SLC27A1 SLC28A2 SLC29A3 SLC38A6 SLC39A8 SLC43A3 SLC6A20 SLC6A9 SLC9B2 SNX13 STAMBP SYP TERT TMEM144 TPCN2 TSC2 UCHL1 WNT4 XPNPEP2 XRCC6 XRN2
Column: 12864_2024_10508_MOESM4_ESM.xlsx-Sheet1-Unnamed_24

Genes (249): ABCC4 ABCC6 ABCC8 ABCC9 ABCD2 ACE2 ACSBG2 ACTN2 ACVR1 ADAM10 ADAM2 ADAMTS15 ADAMTS16 ADCK1 ADGRG1 ADRA2A AFM AHSG AIMP1 AIP AKAP3 AKAP6 ALDH18A1 ALDH1A3 ALOX5AP AMBP ANKRD23 AOC1 AP2M1 APOA1 APOA4 APOH AQP3 AR ARHGAP12 ARHGAP21 ARHGEF11 ARHGEF38 ARHGEF7 ARL13A ARL2 ASH2L ASIC1 ASIC2 ASPA ATF3 ATOH1 ATP1A1 ATP2C1 ATP6V0A2 ATP6V0E1 ATP7B ATRX AXIN1 AXL B3GAT2 BACH2 BCKDK BCL6 BCOR BEND6 BHLHE40 BHLHE41 BICD2 BMAL2 BMP8A BTC CA12 CACNA1A CACNB1 CACNB2 CAMK1D CAMSAP3 CASP2 CASP3 CATSPER1 CATSPER3 CBLB CCDC88C CCKAR CCL1 CCNB1 CCNB3 CCNC CDC42SE1 CDH18 CDK4 CDK5RAP3 CDK7 CEBPD CERS6 CHD7 CITED4 CKAP5 CLIC4 CLIC6 CLMN CLN5 CNOT7 CNR1 COL13A1 COL25A1 COL5A2 CPT1A CPVL CRADD CRISPLD2 CSTF3 CTTNBP2NL CUL1 CXCR4 DAAM1 DAB2IP DACT2 DBF4B DCLRE1C DDX43 DHRS4 DHX36 DNA2 DNAJC2 DPEP1 DUSP10 DUSP16 DUSP5 ECHS1 EED EFEMP1 EHHADH ELMO2 ENKUR ENO1 EP300 EPHA7 EPHB3 EPM2A ERBB2 ERO1A EXD1 EXOC7 FAF1 FBLN1 FBXO17 FGF14 FGF19 FGFBP3 FGFR4 FKBP4 GABRA1 GABRB1 GABRB2 GABRQ GABRR1 GAS6 GATA3 GC GEMIN4 GHRHR GNG12 GRB2 GRIN2A HDAC5 HMGA1 HMGN5 HOMER1 HSD17B12 KAT5 KAT7 KCNA6 KCNB2 KCND3 KCNJ2 KCNQ1 KDR KSR1 LDLRAP1 LRP8 LUM MAPKAP1 MBTD1 MC3R MCM9 MEF2A MEN1 MRPL44 MYOT NEDD4 NEUROG1 NID1 NINJ1 NPC1L1 NUDT16 NUP98 OGFOD3 OPRM1 OSBPL8 OTULIN PAK2 PALD1 PARN PDE3A PDE4C PDE6G PHF6 PIF1 POT1 PPARD PRMT5 PSMC3IP PTK2 RAB27B RAB3B RACGAP1 RAG2 RNF7 RNPEPL1 RTF1 SAMTOR SCN1B SCN3A SERPINA5 SHC3 SIX3 SLC12A7 SLC15A4 SLC16A8 SLC18A2 SLC26A3 SLC26A9 SLC28A3 SLC29A4 SLC2A10 SLC38A9 SLC40A1 SLC51A SLC6A5 SLC9C1 SNAP25 SNX21 STAMBPL1 THRB TRPA1 TRPV4 TTC4 UCHL3 URAD WNT5A XPNPEP3 ZC3H12A
Column: 12864_2024_10508_MOESM4_ESM.xlsx-Sheet1-Unnamed_25

Genes (246): ABCC6 ABCC8 ABCC9 ABCD1 ABCD3 ACER1 ACVR1 ACVR2A ADAM22 ADAMTS16 ADAMTS17 ADCY3 ADD2 ADK ADRA2A ADRA2C AGBL2 AKAP12 AKAP6 AKAP8L AKAP9 ALDH1A1 ALKAL1 ALS2 AMER1 ANGPT4 ANLN APEX2 APOA4 APOA5 APP ARAP1 ARHGAP15 ARHGAP22 ARHGEF12 ARHGEF39 ARID1A ARL13B ARL3 ARRB1 ARRB2 ARX ASAH2 ASIC2 ASIC4 ASRGL1 ATF1 ATF4 ATOH8 ATP1A2 ATP2C2 ATP6V0A4 ATP6V1A AUTS2 AXIN2 B3GLCT BARHL1 BAZ1B BCOR BCR BHLHE40 BHLHE41 BLNK BMI1 BMP8B BRCA1 CA14 CACHD1 CACNA1C CACNB2 CACNB4 CAMK1G CAP1 CARTPT CASP3 CAST CATSPER3 CCDC80 CCDC88A CCL11 CCNC CCND1 CCSER2 CD14 CDC34 CDH19 CDK5RAP3 CDKAL1 CDKN1A CEBPA CEBPG CHAT CHM CKS2 CLASP1 CLIC5 CNOT6 CNOT7 CNR1 CNTN1 COL25A1 COL5A3 CORO1A CPT2 CPXM2 CRHBP CSTB CTSH CUL2 CXCL8 CXCR5 DAAM2 DAB2IP DAPP1 DAZL DCK DCP2 DDX1 DDX3X DDX47 DIS3L2 DLAT DLG5 DPF2 DUSP11 DUSP19 DUSP6 EEF1AKMT1 EHHADH ENO1 EP400 EPB41 EPHA4 EPHB1 EPHB4 ERAP1 ERF ETFA EXD2 FBN1 FBXL2 FBXO2 FCHSD2 FGF16 FGF20 FGFR1 FICD FKBP6 FLT1 GABRA1 GABRA2 GABRB2 GABRB3 GABRR1 GATA6 GCAT GEMIN5 GLP1R GLRA1 GPR37 GRAP GRIN2B HCLS1 HCN1 HDAC6 HNRNPU HTT ILKAP KAT6B KCNAB1 KCNC1 KCNE1 KCNQ1 KCNQ3 KDM1A LAT LMBRD1 LRRK2 MARK1 MAU2 MEN1 MID1 MLH1 MMP13 MMP24 MORC3 MSN NPC2 NPLOC4 NPR1 NPTN NR1D1 NTN4 NUDT7 P3H1 PAK3 PCGF2 PDE12 PDE3B PDE6B PLCG2 PPP1CA PPP2CA PSMD14 PSME3 RAB3B RAB5C RAD23B RAD50 RARA RPE65 RS1 SCAF4 SCN3B SFR1 SHD SKP1 SLC12A8 SLC15A5 SLC16A12 SLC16A9 SLC1A1 SLC23A3 SLC26A4 SLC2A2 SLC32A1 SLC33A1 SLC34A2 SLC3A2 SLC5A12 SLC6A6 SLC9D1 SNAP29 SNX24 SRC STAT1 TAF10 TANK TKT TMEM165 TRPM2 UCHL5 UNC45B UXS1 WNT5B ZBTB49
Column: 12864_2024_10508_MOESM4_ESM.xlsx-Sheet1-Unnamed_26

Genes (244): ABCC8 ABCC9 ABCD1 ABCD2 ABCD4 ACER2 ACVR2A ACVR2B ADAM23 ADAMTS17 ADAMTS18 ADIPOQ ADPRM ADRB1 ADRB2 AGK AGMO AKAP7 AKAP8L AKT3 ALDH1A2 ALKAL1 ALKAL2 AMBP AMER2 ANGPTL4 ANKRD27 ANTXR1 APIP APOB AR ARAP2 ARHGAP18 ARHGAP23 ARHGEF16 ARHGEF4 ARID1B ARL14 ARL4A ARX ASCL1 ASIC4 ASIC5 ASTN2 ATF3 ATF4 ATF5 ATIC ATP2A1 ATP4A ATP6V0D2 ATP6V1B1 AZIN2 B3GNT2 BACH1 BAHD1 BANK1 BARHL2 BCKDK BDP1 BHLHE41 BLK BMI1 BMPR2 BNIP1 BPTF BRD4 CA3 CACNA1A CACNA1D CACNB4 CACNG1 CAMK2A CAP2 CASP8 CCK CCL14 CCND1 CCND3 CD109 CD34 CDC42 CDH2 CDK5RAP2 CDKN1B CEBPB CEMIP CHD1 CLASP2 CLCN2 CLIC6 CLOCK CNGA4 CNOT1 CNOT9 CNTN2 COL5A1 COL6A5 COPRS CORO1C CPZ CRAT CRHR1 CTR9 CUL3 CYSLTR1 DAPK3 DCP1B DCP2 DDT DDX11 DDX49 DENND1A DIS3 DLD DLG1 DPP3 DUSP2 DUSP7 DUT DVL3 DZIP3 EEF1AKMT2 EGF ENO1 ENO3 EPHB2 EPHB6 ERAP2 ERBB2 ERCC3 ETS2 EVA1C EXO1 FAS FBXO4 FCRL6 FERMT1 FERMT2 FGF18 FGF23 FGFR2 FKBP4 FKBP7 FLT3 FMO4 GAB2 GABRA1 GABRA2 GABRA3 GABRB3 GABRD GGCX GLP2R GLRA1 GLRA2 GRID2 GTPBP4 HCN1 HCN2 HDAC1 HES1 HIP1R HR ITPR2 KAT8 KCNAB2 KCNC2 KCNE2 KCNQ5 KDM3A KIF16B LDLRAP1 LETM1 LRRC30 MDM2 MFSD2A MID2 MINDY2 MMS22L MORC4 MRC2 MTDH MYO1G MYOCD MYRIP NALF2 NDRG1 NPR2 NR1H4 NRCAM NSFL1C NUDT8 OGDH OLFML2A P3H2 PAK4 PDE4B PDE6G PER1 PLSCR1 PNLDC1 POU4F2 PRLHR PSAP PTEN PTTG1IP RAB3C RAB7A RAD51 RBBP8 RORA RS1 SCAF8 SCN4A SENP2 SHE SLC10A6 SLC12A9 SLC16A14 SLC16A7 SLC17A8 SLC1A2 SLC26A5 SLC2A10 SLC2A3 SLC30A9 SLC35A1 SLC38A2 SLC43A1 SLC5A6 SNAP47 SNX27 STK36 STYK1 TKTL2 TNFAIP3 TRPM2 USP10 USP19 USP22 WNT6 ZBTB8A ZFYVE1
Column: 12864_2024_10508_MOESM4_ESM.xlsx-Sheet1-Unnamed_27

Genes (244): ABCC9 ABCD1 ABCD2 ABCD3 ABCG1 ACER3 ACVR2B ADA ADAM28 ADAMTS18 ADAMTS19 ADIPOR2 ADRB2 AEBP1 AEN AGL AGTPBP1 AKAP8L AKT3 ALDH18A1 ALDH1A3 ALKAL2 ALKBH1 AMER3 AMHR2 ANKRD27 ANXA2 APAF1 APOA2 APOBEC1 APOC3 ARAP3 ARFIP1 ARHGAP19 ARHGAP24 ARHGEF17 ARHGEF5 ARID2 ARL15 ARL4C ASCL1 ASH2L ASIC5 ATF4 ATF5 ATF6 ATF7 ATG2B ATP2A1 ATP2A3 ATP6V0A1 ATP6V0E1 ATP6V1A ATP6V1B2 B3GNT3 BACH2 BARX1 BARX2 BCL2L11 BCR BHLHE40 BMP2K BPTF BRD4 BRD7 BSX BTC BTD BUD31 CA4 CACNA1C CACNA1E CACNG1 CACNG2 CAMK2B CAPZA1 CCL1 CCL16 CCND3 CCNE1 CCNT2 CDH20 CDKN1C CENPE CFLAR CHD1L CHST15 CLCN3 CLIP1 CLIP3 CLYBL CMKLR2 CNOT4 COL5A3 COL7A1 COL9A1 COMMD7 CORO2A CREB1 CREBBP CRHR2 CSAD CSE1L CTCFL CTSA CUL1 CUL4B DCK DDX3X DDX50 DENND1A DERL1 DIS3 DLG3 DUSP14 DUSP22 DUSP8 DYRK2 EDNRA EEA1 EEF1AKMT3 EGFR ENO3 ENO4 ENPEP EP300 EPHB3 EPS15 ERBB2 ERCC3 ERCC6 ERMP1 ETV3 EXOG F2 FAR1 FBXO40 FER FERMT2 FGD2 FGF19 FGF3 FGFR3 FKBP6 FKBP8 FLT4 FMO5 GABRA2 GABRA3 GABRA4 GABRD GABRE GDNF GLDC GLRA2 GLRA3 GPS2 GRIN2A GUF1 HCN2 HCN3 HDAC3 HEY2 INPPL1 INSM1 ITPR3 KCNAB1 KCNB1 KCNC3 KCNE3 KCNJ4 KCNQ4 KDM4C KHDRBS2 LAPTM4B LRRC39 LRRK2 MAGI2 MECP2 MPHOSPH8 MSH2 MTOR MUSK NAALAD2 NALCN NOCT NPR3 NR3C1 NTNG1 NUMB OAS1 OLFML2B OTUB2 P4HA1 PAK5 PAX6 PCK1 PDE4D PDHA1 PHLDA3 PJA2 POU2AF3 PRDM1 PROKR1 PTF1A PTP4A1 RAB6A RAB8A RCHY1 RECQL5 REXO2 RORB RPA1 SCARB2 SCN5A SENP5 SH2D3A SLC13A1 SLC13A5 SLC16A2 SLC17A8 SLC17A9 SLC1A3 SLC26A6 SLC2A2 SLC35A2 SLC35H1 SLC38A3 SLC38A4 SLC39A1 SLC52A2 SLC5A8 SLC6A15 SMYD2 SNAP91 SNX4 SOCS3 SRA1 SUZ12 SYK UCHL1 USP11 WNT7A ZFYVE16
Column: 12864_2024_10508_MOESM4_ESM.xlsx-Sheet1-Unnamed_28

Genes (241): ABCD1 ABCD2 ABCD3 ABCD4 ABCG2 ACMSD ADA ADAM10 ADAM29 ADAMTS19 ADAMTS2 ADRA2A ADRB3 AGO2 AGPAT3 AHR AICDA ALDH18A1 ALDH1B1 ALDOB ALKBH1 ALPK1 AMPH ANKRD54 ANXA6 AOC1 APH1B APOH AR AREG ARHGAP20 ARHGAP25 ARHGAP29 ARHGEF18 ARHGEF6 ARID3A ARL2 ARL4D ASCL5 ATF1 ATF5 ATF7 ATG13 ATP10A ATP12A ATP2B1 ATP6V0A2 ATP6V1A ATP6V1C1 B3GNT5 BARHL1 BARX2 BCAS3 BCL2 BCL3 BHLHE41 BLK BMP1 BMPR1A BRDT BSX BTAF1 CA5A CACNA1D CACNA1F CACNG2 CACNG3 CAD CAMK2D CAPZA2 CARF CARTPT CBX5 CCL11 CCL17 CCNE1 CCNE2 CDC37 CDH4 CDKN2B CENPF CHD2 CLCN4 CLEC3B CLIP3 CLN8 COL8A1 COLEC10 COLQ COMMD1 COPE CORO2B CREB1 CREB3L2 CREBBP CRNKL1 CRYAB CTSC CUL2 CUL3 CUL5 CXXC1 CYFIP1 DDX52 DDX6 DENND1B DHTKD1 DHX36 DPP4 DUSP16 DUSP23 DUSP9 DYRK3 DZIP3 EDNRB EEF2KMT ENO4 ENOSF1 EPB41 EPGN EPHB4 ERBB3 ERCC4 ERCC6L ESR1 ETV6 EXOSC10 FAN1 FBLN7 FBXO6 FERMT3 FGF20 FGF4 FGFR4 FKBP9 FLT4 FMO5 FOXRED2 FRMPD4 GABRA1 GABRA3 GABRA4 GABRA6 GABRE GABRG1 GAP43 GATA1 GBP1 GLRA3 GOT1 GRB14 GRIN2B HCN4 HDAC5 HIF1A HNRNPU IDE IGF1R INCA1 JMJD1C KCNAB2 KCNB2 KCNC4 KCNE4 KCNS1 KHDRBS1 KHDRBS3 KIF14 LDLRAP1 LEF1 LRRC40 MAP2K2 MCOLN1 MEN1 MMP14 MSH3 MSH6 NCALD NCK2 NID1 NOCT OAS2 OLFM4 OSBP P4HA2 PAK6 PAN2 PCK2 PDE5A PDHX PELP1 PICALM PIK3R1 PKD2 PLXNB3 PMEPA1 PRDM15 PRKACA PROKR2 PTP4A2 PXDN RAB6B RAB8B RFC2 RFWD3 RNF139 RORC RPA2 SCN7A SCPEP1 SENP6 SH2D3C SLC13A2 SLC16A4 SLC18A1 SLC19A1 SLC1A6 SLC26A7 SLC2A3 SLC35A3 SLC35D2 SLC38A5 SLC39A13 SLC6A1 SLC6A18 SLC6A9 SLC9A5 SMYD3 SNAI1 SNCA SRC SS18 STAP1 SYT1 TEC THAP7 UCHL3 UMPS USP12 VPS13B WNT7B
Column: 12864_2024_10508_MOESM4_ESM.xlsx-Sheet1-Unnamed_29

Genes (237): ABCD2 ABCD3 ABCD4 ABCE1 ABCG5 ACOT11 ADAM10 ADAM8 ADAMTS2 ADAMTS20 ADRA2C AGPAT4 AGTR1 AIF1L AIRE ALDH1L1 ALDH2 ALKAL1 ALOX5AP ALPK1 ALPK2 ANGPT1 ANP32E ANXA1 AOX1 AP1G1 APLN APPL2 ARFGAP3 ARHGAP21 ARHGAP26 ARHGAP31 ARHGEF19 ARHGEF7 ARID3B ARIH1 ARL3 ARL5A ASXL1 ATF3 ATF6 ATG13 ATOH1 ATP10B ATP1A1 ATP1B1 ATP2B2 ATP6V0A4 ATP6V1B1 ATP6V1C2 B3GNT6 BARHL2 BATF BCL6 BEST1 BFAR BMP2K BMPR1B BRAF BTAF1 BTRC BUD31 CA5B CACNA1E CACNA1I CACNG3 CACNG4 CAMK2G CAPZB CARF CAT CC2D1B CCDC62 CCK CCL14 CCL19 CCNE2 CCNG2 CDH5 CDKN2C CHD5 CLCN5 CLIP4 CLSTN1 COL13A1 COL8A2 COLEC11 COMP COTL1 CPAP CPT1A CREB3L3 CREBBP CROT CTBP2 CTSF CUL3 CXCR4 CYFIP2 CYP2E1 CYTH3 DCST1 DDX53 DENND5A DENR DHX9 DNAJC2 DNPEP DUSP19 DVL3 EDNRB EFCAB7 EGFR ENOSF1 EPHB6 EPM2A EPO ERBB4 ERCC6L2 ESYT1 ESYT2 EZH1 EZR F2R FAN1 FBN1 FBXW11 FERD3L FGF1 FGF23 FGF6 FH FLT1 FMR1 FOXO1 FZD7 GABRA2 GABRA4 GABRA6 GABRB1 GABRG1 GABRG2 GALM GLRB GOT2 GPR37 GRB2 GRIN3A GSR HAO1 HDAC6 HOXA10 HSPA5 HTR3A HVCN1 IGF1R INSR IQCB1 KCNB1 KCNC1 KCND1 KCNE5 KDM3B KLHDC9 LANCL1 LAP3 LCK LNX1 LRRIQ4 MAPK8IP1 MED1 MNAT1 MSL3 MYEF2 NAALADL1 NOP16 OASL OSBP2 P2RX4 P3H4 P4HA3 PAFAH1B1 PAN2 PCK1 PDE6A PEPD PKD2L1 PLA2G4E PML PNPT1 PRKAR1A PRLR PTPDC1 QRFPR RAB8A RAB9A RASA3 RDH11 RFC3 ROBO1 RPS3 RPSA RXRA SCN8A SENP7 SETD7 SHB SIRT1 SLC13A3 SLC16A5 SLC18A2 SLC1A1 SLC1A7 SLC26A8 SLC2A4 SLC35A5 SLC37A1 SLC39A2 SLC4A10 SLC6A11 SLC6A19 SLC9A8 SNAI2 SNPH STOM SYK SYT10 TNK2 TOE1 UCHL5 UROD USP13 VASH1 VPS36 WDR77 WNT8A ZBTB16
Column: 12864_2024_10508_MOESM4_ESM.xlsx-Sheet1-Unnamed_30

Genes (239): ABCD3 ABCD4 ABCE1 ABCF2 ABCG8 ACOT7 ADAM7 ADAM8 ADAMTS1 ADAMTS20 ADAMTS3 ADRB2 AGPAT5 AHR AJAP1 ALDH1L2 ALDH3A2 ALKAL2 ALKBH1 ALPK2 ALPK3 ALPL ALS2 ANGPT2 ANXA1 ANXA10 APC APOA1 APOA4 ARAP1 ARHGAP1 ARHGAP22 ARHGAP27 ARHGAP5 ARHGEF2 ARHGEF9 ARID3C ARL4A ARL5B ASAH2 ATF1 ATF4 ATF7 ATOH8 ATP10D ATP1A2 ATP1B1 ATP2B3 ATP6V0D2 ATP6V1B2 ATP6V1D AXIN1 B4GALNT2 BARX1 BATF2 BEND6 BEST3 BICD1 BMPR1A BMPR2 BUD31 C2CD5 CA6 CACNA1F CACNA1S CACNG4 CACNG5 CAMK4 CAMTA2 CAV1 CC2D1B CCAR1 CCDC141 CCL1 CCL16 CCL2 CCNG2 CCNI CD34 CDA CDH6 CEP295 CHD6 CIT CLCN6 CLSTN2 COL25A1 COL9A2 COLEC12 CPT2 CREBRF CRISPLD2 CRKL CTNNA1 CTNNB1 CTSK CUL4B DAAM1 DBT DCTN1 DDB2 DDX54 DENND5B DHX36 DKC1 DPEP1 DPF1 DRC9 DUSP2 DUSP3 ECM1 EIF2AK3 ENO1 EPHB2 ERBB2 ERBB3 ETNPPL EXOC1 EYA1 EZH2 F2RL1 FANCM FBLN1 FEZF1 FGF1 FGF3 FGF7 FGFR1 FLT4 FN1 FOXO3 FUNDC2 GABRA3 GABRA6 GABRB1 GABRB2 GABRG2 GABRG3 GAP43 GID4 GLCE GLRB GLYR1 GMDS GPT2 GRIA1 GTF2F1 HDAC6 HDGF HSD17B12 HSF1 HTR3B IFIH1 IKZF3 INHBA INSRR ISG20 ITGAV ITGB1 JCHAIN KCNC1 KCNC2 KCND2 KCNF1 KDM6A LNPEP LNX2 LPCAT1 LRIF1 LRRK2 LYN MAPK8IP3 MED6 MTF2 NABP1 NBN OSBPL10 PAM PCIF1 PDE6C PDGFA PICALM PIK3CB PKP1 PLCB1 PNPT1 PPEF1 PPM1A PRKAR1B PRKN PRKRIP1 PTH1R PTPN1 PTPN6 RAB9B RALA RFC4 RIGI RNPEP RPSA RXRG SCN10A SCN9A SDE2 SENP8 SHC3 SHH SIRT1 SLC15A1 SLC16A7 SLC1A1 SLC1A2 SLC23A1 SLC26A9 SLC2A7 SLC35B3 SLC37A2 SLC39A4 SLC4A5 SLC6A12 SLC6A20 SMAD3 SREBF2 SSTR1 STX10 SYT11 TCERG1 TCOF1 TXK USB1 USP10 USP14 VASH2 VAV1 WDR45 WNT8B XRN2 ZBTB7A ZMIZ1
Column: 12864_2024_10508_MOESM4_ESM.xlsx-Sheet1-Unnamed_31

Genes (234): ABCD4 ABCE1 ABCF2 ABCF3 ACOT8 ACSBG2 ADAM8 ADAMTS1 ADAMTS12 ADAMTS3 ADAMTS5 ADGRV1 ADRB3 AGBL5 AGPS AHRR ALDH2 ALKBH2 ALPK3 ALS2 AMBP AMHR2 ANGEL1 ANGPT4 ANXA11 ANXA2 APC2 APEX1 APOA4 APPL2 ARAP2 ARHGAP10 ARHGAP23 ARHGAP28 ARHGEF16 ARHGEF25 ARID4A ARL4C ARL6 ASTL ATF3 ATF5 ATOH1 ATP11B ATP2A1 ATP2B4 ATP6V0E1 ATP6V1C1 ATP6V1E2 AURKB AXIN2 B4GALT1 BACH1 BARX2 BCAM BCAR3 BCL11A BEST4 BICD2 BMI1 BMPR1B BMX CA7 CABP2 CACNA1I CACNA2D1 CACNG5 CALHM3 CAMKK1 CAND2 CAV2 CBFA2T2 CCAR1 CCIN CCL11 CCL17 CCL20 CCNI CCNJL CDADC1 CDH7 CDK5RAP3 CDK9 CEP70 CHD7 CLCN7 CLSTN3 COL28A1 COL5A1 COL9A3 CRAT CRX CRY1 CRYBG1 CTNNA3 CTSO CUL5 CXCL8 DAAM2 DCAF6 DCX DDX55 DERL1 DGAT2 DGKI DHX9 DMC1 DPF2 DPP4 DTL DUSP22 DUSP4 ELL ENO3 ERAP1 ERBB3 ERBB4 EXOC7 EYA2 F2RL1 F2RL2 FBLN5 FGF4 FGF8 FGFBP3 FGFR2 FH FOXD3 FOXO4 FRMD5 FSTL4 GABRA4 GABRB1 GABRB2 GABRB3 GABRG3 GABRP GAPDH GNE GRAMD2A GRIA1 GRIA3 HACD1 HACL1 HACL2 HDAC6 HDAC8 HECTD2 HELB HIF1A IGBP1 IGHMBP2 INSM1 INSR IQGAP1 ISG20L2 ITPR1 KCNA1 KCNC2 KCNC3 KCND3 KCNG1 KDR KLF4 LPCAT2 MAP2K2 MAVS MED12 MTMR3 MYPN NCAPD3 NCOA1 NEIL3 OSBPL1A PDE6H PFKL PHF6 PIK3CG PKP2 PLCZ1 PODN PPEF2 PRKAR2A PTH2R PTPN11 PURA RAD23B RAG2 RALA RC3H1 RFC5 RHOA RNPEPL1 SCN11A SCNN1A SHD SLC15A2 SLC16A8 SLC1A2 SLC1A3 SLC23A2 SLC33A1 SLC35B4 SLC37A4 SLC39A5 SLC4A7 SLC5A1 SLC6A13 SLC6A5 SLIT2 SMARCA4 SMC6 SNAP91 SSTR2 STAMBP STAT1 STAT3 STX11 SYT12 TAL1 TCERG1L TREM1 TSLIG3A TYK2 USB1 USP11 USP16 VAV2 WIPI1 WNT9A XRN1 ZBTB17 ZMIZ2 ZNF644
Column: 12864_2024_10508_MOESM4_ESM.xlsx-Sheet1-Unnamed_32

Genes (234): ABCE1 ABCF2 ABCF3 ABCG1 ACOT9 ACSF2 ACTN4 ADAM9 ADAMTS12 ADAMTS13 ADAMTS5 ADAMTS6 AGR2 AGXT2 AIFM1 ALDH3A1 ALKBH8 AMBRA1 AMER1 AMHR2 ANGEL2 ANGPTL1 ANKH ANXA13 APAF1 APOA5 ARAF ARAP3 ARFGEF1 ARHGAP12 ARHGAP24 ARHGAP29 ARHGEF26 ARID5A ARL1 ARL4D ARL8B ARNT ATF4 ATF6 ATOH8 ATP11C ATP2A3 ATP2C1 ATP6V1A ATP6V1C2 ATP6V1F ATXN7L3 AXIN1 B4GALT4 BACH2 BAD BATF BCL11B BCR BLNK BMPR2 BRAF BRD4 BSND CA8 CABP4 CACNA1S CACNA2D2 CALHM3 CAMKK2 CATSPER1 CBFA2T3 CBX5 CCL14 CCL19 CCL28 CCNJL CCNK CCR5 CDH8 CDK9 CDX4 CEBPA CETN2 CHD9 CLCNKA CMKLR1 CNOT7 COL5A3 COL6A3 COLQ CPXM1 CREBBP CRMP1 CRY2 CRYBG3 CSRNP1 CTNNAL1 CTSS CXCR4 DAPK3 DCN DDX56 DET1 DGAT2L6 DHX9 DIAPH1 DLGAP5 DNA2 DPF3 DPP8 DTX1 DUSP23 DUSP5 EDC3 EHMT2 EMILIN1 ENO4 ERAP2 ERBB2 ERBB4 EREG EYA3 F3 FCHSD2 FGF6 FGFR1 FGFR3 FIGN FLRT2 FOXK1 FSHR FURIN GABRA6 GABRB2 GABRB3 GABRD GABRP GABRQ GAPDHS GLI3 GMDS GPI GRIA2 GRID1 GSDMA HACD2 HDC HECW1 HELQ HIF1A HMGA1 IBSP IDE IQGAP1 IQGAP2 ITCH ITPR2 KAT2A KCNA10 KCNC4 KCND3 KCNE1 KCNG2 KDM1A KIT LEMD3 LEPR LRP4 LTA4H MAPKAP1 MED16 METTL8 MGME1 MTMR4 NCAPG2 NCF1 NCOA3 NKD1 NUCKS1 OGDH OSBPL3 PCTP PDE7A PFKM PIK3R1 PIM2 PKP4 PLEKHA4 PPM1A PRKAR2B PTGES3 PTPN11 PTPN13 PURB RALB RAMP1 RC3H2 RNF111 RUVBL1 SCN1A SCNN1B SERPINH1 SHE SHROOM1 SLC15A3 SLC16A9 SLC1A3 SLC1A4 SLC28A1 SLC35B3 SLC35C1 SLC39A7 SLC41A1 SLC4A8 SLC5A4 SLC6A6 SMARCB1 SMOC1 SSTR3 STAMBPL1 STX12 SUZ12 SYT1 SYT13 TCF12 THRA TP53BP1 TREM2 TSLIG3B URI1 USP12 USP19 WEE1 WIPI2 WNT9B XRN1 YES1
Column: 12864_2024_10508_MOESM4_ESM.xlsx-Sheet1-Unnamed_33

Genes (228): ABCF2 ABCF3 ABCG1 ABCG2 ACP6 ACSF3 ADAMTS1 ADAMTS13 ADAMTS14 ADAMTS6 ADAMTS8 AHCYL1 AIMP1 AK1 ALDH3B1 ALOX12B AMFR AMIGO1 ANGPTL2 ANO1 ANXA2 AOAH APC APOH ARAF ARFIP1 ARHGAP15 ARHGAP25 ARHGAP30 ARHGEF10 ARHGEF28 ARID5B ARL5A ARL9 ATF3 ATF4 ATF5 ATF7 ATM ATP12A ATP2B1 ATP2C2 ATP6V1B1 ATP6V1D ATP6V1G3 ATP8A1 AXIN2 B4GALT5 BACH1 BAHD1 BANK1 BATF2 BBOX1 BCL6 BMX BNIP1 BRD4 BRD8 CA9 CABS1 CACHD1 CACNA2D1 CACNA2D3 CAMTA2 CASK CATSPER1 CATSPER3 CBLC CCAR1 CCDC62 CCL16 CCL2 CCL4 CCNK CCNL1 CDHR2 CDX4 CDYL CEBPA CEBPG CETN3 CLIC4 CLMN CMTR2 COL25A1 COL7A1 COLQ CRNKL1 CSRNP3 CTBP2 CTSZ CTTN CYLD DBH DCLRE1A DCN DCP2 DENND1A DIAPH2 DIO2 DLAT DNASE1 DNM1 DRAP1 DTX3L DUSP6 EEFSEC EGFLAM ELOB ENOPH1 ERAP1 ETAA1 EYA4 FADD FBXL2 FBXO11 FBXO2 FER FERMT2 FGF7 FGFR4 FN1 FOXO3 FYN GABRB1 GABRB3 GABRD GABRE GABRQ GABRR1 GAL GHR GRIA3 GRID2 GSDMB GSK3B GSTZ1 HACD1 HACD3 HACL2 HERC2 HIKESHI IGHMBP2 IKBKE IQGAP3 ITGA1 KAT2B KCNA2 KCND1 KCNE1 KCNE2 KCNG3 KDM1B LARP1 LEF1 LHCGR LVRN MAP3K7 MARK1 MCOLN2 MED17 MERTK MRE11 MSL3 MYOT NCOR2 NSF NUP35 OGDHL OSBPL5 OSTF1 PDE7B PDHB PDP1 PFKP PHF19 PIM3 PKD2 PPM1B PROM1 PRRC1 PTPN14 RACK1 RAMP2 RAN RANBP3 RFTN1 RIGI RNF168 RS1 SCN2B SCNN1G SHROOM4 SLC15A4 SLC17A8 SLC1A4 SLC1A6 SLC28A2 SLC35D2 SLC36A1 SLC39A9 SLC41A3 SLC5A2 SLC7A10 SLCO1B3 SMAD3 SMYD2 SOCS3 SPARCL1 STUB1 STX16 SUB1 SYT10 SYT17 TACR1 TANK TCF15 THRB TKTL1 TP63 UBTF USP13 USP2 WDR13 WDR43 WEE2 ZFYVE1 ZNRF3
Column: 12864_2024_10508_MOESM4_ESM.xlsx-Sheet1-Unnamed_34

Genes (233): ABCF3 ABCG1 ABCG2 ABCG5 ACP7 ACSL1 ADAMTS12 ADAMTS14 ADAMTS15 ADAMTS8 ADAMTS9 AHI1 AK2 ALDH1A3 ALDH4A1 ALOX5 AMHR2 ANAPC4 ANGPT4 ANKRD13C ANO10 ANXA4 APEX2 APH1B APP ARHGAP18 ARHGAP26 ARHGAP31 ARHGEF2 ARHGEF3 ARL5B ARNT ATAD2 ATF6 ATIC ATM ATN1 ATOH1 ATP13A1 ATP2B2 ATP4A ATP6V1B2 ATP6V1E2 ATP6V1H ATP8B1 ATR B4GALT6 BACH2 BAD BARHL1 BCAR1 BCL11A BCOR BHLHA9 BLM BRAF BRD4 BRSK2 CABYR CACNA1A CACNA2D2 CACNA2D4 CALCOCO1 CALN1 CATSPER2 CBX1 CCDC124 CCDC51 CCDC88C CCL17 CCL20 CCL5 CCND3 CCNL1 CCNY CD34 CEBPA CEBPB CENPF CFAP157 CHD1L CHL1 CLIC5 CNN1 CNOT1 CNR1 COMP CPAMD8 CRHBP CROT CTCFL CTDP1 DBNL DCLRE1B DDX59 DENND1B DERL1 DESI1 DIAPH3 DIS3 DLG3 DLST DNASE1L3 DNM3 DTX4 DUSP3 DUSP7 DYRK1A EGLN3 EIF3D EMILIN3 ENG ENOSF1 ERAP2 FAM20A FAM20C FCRL6 FES FGF8 FGR FLT1 FMR1 FN1 FOXN3 FOXP1 FTSJ1 GABRB2 GABRD GABRE GABRG1 GABRR1 GALR1 GATA3 GHRHR GLRA1 GRIA4 GRIK1 GSDMD HACD2 HADHA HDAC6 HERC3 HPGDS HSPA8 IKBKG ILKAP INO80 ITGA11 JAK1 KCNA3 KCND2 KCNE2 KCNE3 KCNG4 KCNH1 KCNH2 KCTD21 KMO KYAT1 LETM2 LMO2 MC3R MCOLN3 MED24 MET METAP1 MINDY1 MYO1G MYOC MYOD1 NAA11 NFE2 OLFML3 OSBPL7 PAN3 PCBP1 PDE8A PDZK1 PER3 PHF2 PHLPP1 PHYH PLAT PLK2 PPP1CA PRIMPOL PSEN1 PTPN18 PTPN22 RANBP3L RAP1A RARA RNF19B SCN3A SCTR SDCBP SH2B2 SIDT1 SLC15A5 SLC19A1 SLC1A6 SLC1A7 SLC28A3 SLC37A1 SLC4A1 SLC5A3 SLC5A6 SLC7A5 SLCO1C1 SMAD4 SPATA6 SPOCK2 STAP1 STK11 STX17 SYT11 SYT2 TACR2 TCF21 TELO2 TNFAIP3 TPCN1 UPF1 USP14 USP20 VDR VIM WNT10B WRN YES1 YTHDC2 ZFYVE19 ZNF609
Column: 12864_2024_10508_MOESM4_ESM.xlsx-Sheet1-Unnamed_35

Genes (229): ABCG1 ABCG2 ABCG5 ABCG8 ACSBG2 ACSL3 ADAMTS13 ADAMTS15 ADAMTS16 ADAMTS9 AEBP1 AICDA AK3 ALDH5A1 ALG2 ALOXE3 ANAPC5 ANGPTL4 ANK1 ANKS1A ANO2 ANXA6 APLF APLP2 ARAP1 ARHGAP19 ARHGAP27 ARHGAP32 ARHGEF33 ARL4C ARL6 ARNT2 ATAD2B ATF2 ATF7 ATOH8 ATP13A3 ATP2A1 ATP2B1 ATP2B3 ATP6V0A1 ATP6V1C1 ATP6V1F ATP7A ATP8B2 ATR AURKB B4GALT7 BAHD1 BANK1 BARHL2 BCL11B BCL2L11 BHLHA9 BHLHE22 BLVRA BRD4 BRDT BTK CACNA1C CACNA1E CACNA2D3 CACNB1 CATSPER3 CBX3 CCAR2 CCDC62 CCL19 CCL28 CCNK CCNY CCNYL1 CCR2 CDK5RAP3 CDYL CEBPB CEBPD CGGBP1 CHRNA1 CKAP5 CLIC6 CNN2 CNOT2 CNTLN CNTN1 CRB2 CRHR1 CRISPLD2 CS CTNNB1 CYTH1 DCTD DDX6 DENND5A DESI2 DET1 DLX2 DMTN DNAJA1 DNM1L DNMT1 DPYSL2 DUSP4 DUSP8 DYRK1B DZIP3 EIF4A3 ELOVL2 EMC7 ENAM EPHX2 ERMP1 ESRRA EVA1C EXO5 FAP FER FGD2 FGFR1 FGR FLT3 FOXP2 FTSJ3 FURIN GABRB3 GABRE GABRG1 GABRG2 GALR2 GDF10 GDNF GHRL GLG1 GLRA1 GLRA2 GLYR1 GPSM2 GRAP GRID1 GRIK2 HACD3 HERC4 HIP1 HSD17B4 HSD3B1 HSPA9 ING1 ITGA2 JAK3 KANK1 KCNA4 KCND3 KCNE3 KCNE4 KCNH1 KCNH5 KCNH6 KYAT3 LEF1 LIN28A LRRC30 MCM3 MCU METAP1D MLNR MMS19 MUSK MYOG NAA20 NAALADL1 NALF2 NEDD9 NIPBL OSBPL8 PARN PCBP3 PDE8B PDHA1 PHF1 PHF20L1 PHLDA3 PHLPP2 PLCG2 PLEKHA1 PLOD1 PRKAA2 PRKACA PTPN11 PTPN20 RAD9A RAP1B RGCC RNFT1 RPS3 SCN3B SDCBP2 SH2B3 SIDT2 SLC16A2 SLC1A1 SLC1A7 SLC22A1 SLC2A13 SLC37A2 SLC40A1 SLC4A10 SLC5A5 SLC6A11 SLC7A8 SLCO2B1 SMAD7 SPATA6L STX1B SYK SYT12 SYT4 TAF3 TCF3 TGFBI TPCN2 UCHL1 UNC45A USP16 USP24 WNT3A WRN XPA XRCC6 ZFYVE26
Column: 12864_2024_10508_MOESM4_ESM.xlsx-Sheet1-Unnamed_36

Paper: PMC11167949 (part 3 of 24)
